Paper: PMC12159583
Gene lists read by software from the paper's tables and supplementary files (Rummagene). Names were converted to human gene symbols, whatever the organism studied; row order is not kept.

Column: JOR-43-1239-s001.xlsx-Canine-Protein_symbol
Genes (87): A1BG, A2M, ACAN, ACTB, AFP, AGT, ALB, ANXA2, APOA4, APOB, APOE, APOM, AZGP1, C1QB, C1R, C1S, C3, C4A, C4BPA, C5, C7, CD44, CFB, CFD, CFI, CHAD, CLEC3B, CLU, COMP, CPN1, DSP, EZR, F13A1, FN1, FTL, GPLD1, GSN, H2AJ, H2BC1, H3C1, HAPLN1, HBA1, HPX, HRG, IGFALS, ITIH1, ITIH2, ITIH3, ITIH4, JCHAIN, KLKB1, LCP1, LDHA, LMNA, LRG1, MARCKS, MFGE8, MGAM, MMP3, MYOC, NEU1, PEPD, PFN1, PLG, PON3, POSTN, PRG4, PROZ, PZP, RAP1A, RBP4, SERPINA2, SERPINA3, SERPINA7, SERPINC1, SERPINF1, SERPINF2, TAGLN2, TFRC, TGFBI, TNFSF14, TPI1, TTR, VCAN, VIM, VTN, YWHAG

Column: JOR-43-1239-s001.xlsx-Human-Protein_symbol
Genes (72): A1BG, A2M, ACTB, AFM, AK1, AMBP, ANK1, APOA1, APOA4, APOB, APOE, APOL1, BLVRB, BPGM, BTD, C1QC, C1S, C2, C3, C5, C6, C8G, CA1, CA2, CAT, CD14, CFH, CFI, CP, CPN2, DCN, DSP, FABP4, FGB, FGG, FN1, GAPDH, GPLD1, GSTP1, HBB, HBD, HBG2, HPR, HRG, IGFALS, IGLL5, ITIH1, ITIH2, ITIH3, ITIH4, KNG1, LDHB, MSN, PARK7, PFN1, PGK1, PLG, PLTP, PON1, POSTN, PPIA, PRDX2, PRDX6, SAA2-SAA4, SELENBP1, SERPING1, SLC4A1, TGFBI, TPI1, TXN, VIM, YWHAZ
